Paper: PMC10953195
Source: Rummagene, which extracts columns of genes from supplementary tables. Genes are given as human symbols even where the study used another organism, and not in the table's order.

Column: 12864_2024_Article_10196.nxml-Table_1-Genes; 12864_2024_Article_10196.nxml-Table_3-Hub_gene
Genes (5): EGFR, SLC2A4, CAV1, VEGFA, CDH1
